Source: Rummagene, which extracts columns of genes from supplementary tables. Genes are given as human symbols even where the study used another organism, and not in the table's order.

Genes (38): A2M, ACTB, ACTN4, ALB, ALDOA, CCT2, CCT3, CD9, CLIC1, CLTC, ENO1, EZR, FLNA, GAPDH, GNAI2, GNB1, GSN, HSPA1A, HSPA5, HSPA8, ITGA6, LGALS3BP, PFN1, PGK1, PKM, PPIA, RAB7A, RAN, STOM, TCP1, THBS1, TPI1, TUBA1A, UBA1, VCP, YWHAG, YWHAH, YWHAZ
Column: PRCA-20-e70036-s002.xlsx-Table_S1-gene_name

Genes (209): A1BG, ACAA1, ACTB, ACTN1, ACTN4, ADH1A, AHSG, ALDOA, AMBP, AMD1, ANK1, APEH, APOA1, APOA2, APOA4, APOA5, APOB, APOC1, APOC2, APOC3, APOC4, APOD, APOE, APOF, APOL1, APOM, ARL6IP5, ARPC2, ARPC4, ATP5MG, AXL, AZGP1, BIN2, BLMH, BTD, C1QB, C1QC, C1R, C1S, C1orf56, C4BPA, C4BPB, CALD1, CALR, CAP1, CD109, CD14, CD248, CD36, CD44, CD5L, CD9, CLIC1, CLSTN1, CNDP1, CNN2, COMP, CPN2, CRP, DAG1, DBNL, DECR1, DKK3, DSG2, ECM1, EFEMP1, EHD1, ERVMER34-1, F13A1, FBLN1, FBLN5, FCGBP, FCN3, FERMT3, FGFR1, FGL1, FHL1, FLII, FLNA, FN1, GET3, GNAI2, GNAQ, GNPTG, GOLM1, GP1BA, GP1BB, GP6, GP9, GPX3, GREM1, HABP2, HBB, HEG1, HGFAC, HLA-A, HRG, IGK, IGLL1, ILK, INHBC, ITIH1, ITIH2, ITIH3, ITIH4, ITLN1, JCHAIN, KIF2A, KIFAP3, KLKB1, KNG1, LBP, LCAT, LIMS1, LMAN1, LPA, LRP1, LTBP1, LUM, LYVE1, MASP1, MASP2, MBL2, MCAM, MMP9, MMRN1, MRS2, MYH2, MYH9, MYL6, MYL9, NCAM1, NCKAP1, NEO1, NID1, NRP1, NUCB1, OIT3, OMD, ORM1, P4HB, PARVB, PCSK9, PDIA3, PDIA4, PDIA6, PECAM1, PGK1, PI16, PLEK, PON1, PON3, PPBP, PPIA, PPIB, PPIF, PRAF2, PRDX3, PRG2, PRG4, PROC, PROS1, PROZ, PTPRG, PTPRJ, QSOX1, RAB7A, RAN, RAP1A, RDH11, RSU1, RTN4, SAA1, SAA4, SACM1L, SCN2A, SELENOP, SERPINA1, SERPINA10, SERPINA3, SERPINF1, SERPINF2, SHBG, SLC25A6, SPAG1, SPP2, SPTA1, SRC, STIM1, STOM, STX11, SUN3, TBXAS1, TEX15, TGM4, THRB, TLN1, TNXB, TPM3, TPM4, UBA1, VASN, VCAM1, VCL, VDAC3, VWF, WDR1, XPNPEP1, ZYX
Column: PRCA-20-e70036-s006.xlsx-Table_S2-accession

Genes (349): A1BG, A2M, ACTB, ACTN1, ACTN4, ADAMTS13, ADAMTSL4, ADH1A, AGT, AHSG, ALAD, ALB, ALDOA, ALOX12, AMBP, ANGPTL6, ANK1, APCS, APEH, APOA1, APOA2, APOA4, APOA5, APOB, APOC1, APOC2, APOC3, APOC4, APOD, APOE, APOF, APOL1, APOM, ARL6IP5, ARPC1B, ARPC2, ARPC4, ATP2A2, ATP2A3, ATP5F1A, ATP5F1B, ATP5MG, AXL, AZGP1, BCHE, BIN2, BLMH, BTD, C1QB, C1QC, C1R, C1S, C1orf56, C3, C4A, C4B, C4BPA, C4BPB, C5, C6, C8A, C8B, C8G, C9, CALD1, CALML5, CALR, CANX, CAP1, CAPN1, CAPZA1, CAPZA2, CCT2, CCT3, CD109, CD14, CD248, CD36, CD44, CD5L, CD9, CDH1, CDH13, CDH5, CFH, CHGA, CHL1, CLIC1, CLSTN1, CLTC, CLU, CNDP1, CNN2, COLEC10, COLEC11, COMP, CORO1A, CORO1C, CP, CPN1, CPN2, CRP, CRTAC1, CTTN, DAG1, DBN1, DBNL, DECR1, DKK3, DSG2, ECM1, EFEMP1, EHD1, EMILIN1, ENO1, EZR, F10, F13A1, F2, F5, F7, F8, F9, FBLN1, FBLN5, FCGBP, FCN3, FERMT3, FGA, FGB, FGFR1, FGG, FGL1, FHL1, FLII, FLNA, FLT4, FN1, FRMPD1, GAPDH, GC, GET3, GNAI2, GNAQ, GNB1, GNPTG, GOLM1, GP1BA, GP1BB, GP6, GP9, GPLD1, GPX3, GSN, H3-5, HABP2, HBA1, HBB, HEG1, HGFAC, HLA-A, HP, HPX, HRG, HSP90B1, HSPA1A, HSPA5, HSPA8, HSPD1, HSPG2, IGFALS, IL36R, ILK, INHBC, ITGA2B, ITGA6, ITGB3, ITIH1, ITIH2, ITIH3, ITIH4, ITLN1, JCHAIN, KIF2A, KLKB1, KNG1, KRT1, KRT10, KRT14, KRT16, KRT2, KRT5, KRT6A, KRT9, KRTDAP, LBP, LCAT, LCP1, LGALS3BP, LIMS1, LMAN1, LPA, LRP1, LTBP1, LUM, LYVE1, MADCAM1, MAPRE2, MASP1, MASP2, MBL2, MCAM, MDH2, MMP9, MMRN1, MYH2, MYH9, MYL6, MYL9, NAP1L1, NCAM1, NEO1, NID1, NRP1, NUCB1, OIT3, OMD, ORM1, ORM2, P4HB, PAM, PARVB, PCDH12, PCDH18, PCSK9, PDIA3, PDIA4, PDIA6, PDLIM1, PECAM1, PFN1, PGK1, PI16, PKM, PLEK, PLG, PLXDC2, PLXNB1, PON1, PON3, PPBP, PPIA, PPIB, PPIF, PRAF2, PRDX3, PRG2, PRG4, PRKAR2B, PROC, PROS1, PROZ, PSMA1, PSMA3, PSMA4, PSMA6, PSMB2, PSMB3, PSMB6, PTPRG, PTPRJ, QSOX1, RAB11A, RAB7A, RAN, RAP1A, RBP4, RDH11, RSU1, RTN4, RTN4RL2, SAA1, SAA4, SACM1L, SELENOP, SERPINA1, SERPINA10, SERPINA3, SERPINA5, SERPINC1, SERPIND1, SERPINF1, SERPINF2, SERPING1, SHBG, SLC2A1, SLC4A1, SNCA, SOD2, SOD3, SPARCL1, SPP1, SPP2, SPTA1, SPTLC2, SRC, ST13, STIM1, STOM, STX11, STXBP2, SUN3, TBXAS1, TCP1, TEX15, TF, TGFB1I1, TGFBI, TGM4, THBS1, TLN1, TMEM109, TMSB4X, TNC, TNXB, TPI1, TPM3, TPM4, TTR, TUBA1A, TUBA4A, TUBB, TUBB1, TUBB4B, TXN, TXNDC5, UBA1, VASN, VCAM1, VCL, VCP, VDAC3, VTN, VWF, WDR1, YWHAG, YWHAH, YWHAZ, ZYX
Column: PRCA-20-e70036-s006.xlsx-Table_S2-gene_name

Genes (119): A1BG, ACTB, ACTN1, ADAMTSL4, AGT, ALOX12, AMBP, APOA1, APOA2, APOA4, APOA5, APOB, APOC3, APOD, APOL1, APOM, ARPC1B, AXL, BIN2, BTD, C1orf56, C3, C4A, C4B, C5, C6, CALR, CAPN1, CAPZA1, CD109, CD14, CD36, CDH13, CDH5, CFH, CHL1, CLIC1, CLU, CORO1C, CPN1, CPN2, CRTAC1, DAG1, DBNL, DSG2, EFEMP1, F8, FCGBP, FCN3, FERMT3, GAPDH, GC, GP1BB, GP9, GPLD1, GPX3, GSN, HBA1, HBB, HGFAC, HP, HSPA5, HSPA8, INHBC, ITGA2B, ITGA6, ITGB3, ITIH4, JCHAIN, LBP, LCAT, LPA, MADCAM1, MCAM, MMP9, MYH9, MYL6, MYL9, NID1, NUCB1, OMD, PARVB, PCDH12, PDIA3, PDIA4, PDLIM1, PFN1, PKM, PLEK, RAN, RAP1A, RSU1, RTN4RL2, SELENOP, SERPINA1, SERPINA10, SERPINA3, SERPINC1, SERPIND1, SERPINF1, SERPINF2, SERPING1, TGFBI, TLN1, TMEM109, TPM3, TPM4, TUBA1A, TUBA4A, TUBB, TUBB1, TUBB4B, TXNDC5, UBA1, VCAM1, VCL, YWHAG, YWHAH, YWHAZ
Column: PRCA-20-e70036-s003.xlsx-Table_S3-Unnamed_1

Paper: PMC12743589
